Source: Rummagene, which extracts columns of genes from supplementary tables. Genes are given as human symbols even where the study used another organism, and not in the table's order.

Genes (528): ATF3, MLLT11, PRDX2, PSEN1, ERCC6, IFI16, MKNK2, CASP4, ZNF385B, SHH, TNFRSF10B, MAPK7, ATF4, DAP3, ADORA1, TNFRSF1B, NFE2L2, GRINA, CRADD, HTT, BIRC6, E2F2, KRT18, FIGNL1, TOPORS, CRH, CSNK2A2, HNRNPK, NME5, HMGB2, CD74, TRIB3, S100A9, HDAC1, TAF9, RNF183, FIS1, USP47, VDAC2, CHCHD10, ATP5IF1, CFLAR, NOG, DYRK2, MAZ, FASTK, YAP1, GNAI3, TERT, BRSK2, MNT, KITLG, CASP5, SIAH1, DDX5, FGG, FBH1, DEDD, FASLG, NHERF1, NANOS3, FGF10, FXN, S100A8, COA8, CCK, TNFAIP3, ARMC10, SGPL1, DCC, PDCD5, EPHA2, IFI27, MCL1, TP63, SST, POU4F1, GPER1, MSH6, OPA1, PDPK1, MAGEA3, ENO1, IFNG, TGFBR1, PRELID1, APPL1, NOS3, IFI6, PHIP, HIPK2, AATF, DAP, MDM2, TCF7L2, NFATC4, RPS27L, STYXL1, DIDO1, UACA, GCLM, GSK3B, RNF34, STRADB, BMP4, GSTP1, UBE2K, YWHAE, BLOC1S2, BDKRB2, STK3, IFNB1, LGALS12, TMEM102, PTH, PELI3, CAV1, ING5, PMAIP1, FAIM, YWHAH, PARK7, TICAM1, STK24, TP73, DEPTOR, BAG3, CAAP1, IL12A, TNFRSF1A, MYBBP1A, IL4, CASP1, NOC2L, ERN2, SERPINE1, TPD52L1, SYVN1, DAB2IP, GATA4, TRIAP1, PRKN, POU4F2, VNN1, RB1CC1, ITGA6, PERP, BMP5, NGFR, TNFRSF10A, SMAD3, HIP1, GPX1, PRKDC, IL1A, CDKN1A, AGTR2, EIF2AK3, SGMS1, PSMD10, CEBPB, SELENOS, NKX3-1, ITGAV, ERP29, PTGIS, SSTR3, DAPK1, TP53BP2, SNAI2, ACVR1B, DNAJC10, SP100, PIH1D1, TRIM39, PTPRC, RTKN2, FGB, CASP3, CX3CL1, NDUFS3, PLAUR, CUL2, TPT1, CD70, LTBR, PINK1, MAPK8IP1, ZSWIM2, FGFR3, SOD1, SNW1, BCAP31, FGFR1, BAG5, P2RX4, RET, TRAF7, EP300, BNIP3L, DNAJA1, BAG6, QARS1, E2F1, IKBKE, WNT4, ERN1, DDIT4, ITPR1, MFF, RPL26, RHOT2, TMEM117, CIDEB, MAP2K5, TFDP2, RACK1, ZNF205, ARHGEF2, PAK2, UBQLN1, CD5, TMEM14A, IL20RA, GDNF, CCAR2, FAS, TRIM32, DDX3X, ACKR3, MAEL, CASP10, NDUFA13, BDNF, SFPQ, PTPMT1, AKT1, URI1, TLR4, GSK3A, PLEKHF1, RNF186, TRAP1, RBCK1, AIFM1, RNF41, RHOT1, PHLDA3, TNFSF10, EYA2, SCN2A, GSDME, HIP1R, TNFRSF25, TXNDC12, PDCD6, BCL2L14, RIPK1, PPIA, INHBB, CTNNA1, RIPK3, PAK5, BIK, CUL1, PIAS4, NACC2, SLC35F6, TRAF1, RRP8, EPO, MAP3K5, CD38, IVNS1ABP, UBE4B, BRCA2, FAF1, USP28, PLAGL2, IGF1, PDK2, PDCD10, TMC8, PTTG1IP, ICAM1, MSX1, PIDD1, INHBA, TMBIM6, IFI27L2, YWHAZ, KDM1A, HIC1, AR, ZDHHC3, NBN, WWOX, FBXW7, CDIP1, FNIP2, DPF2, CDKN2D, CTTN, CXCL12, RPS3, ZC3HC1, XBP1, MARCHF7, CHAC1, HYOU1, NOX1, SHISA5, EYA4, CUL3, IL33, MADD, BCL2L2, PPP1R15A, UBB, BCL2, CD14, GNAI2, CD28, CIB1, ATP2A3, PARP2, CASP8, TGFB1, FEM1B, ABL1, RB1, PPM1F, CASP9, TLR3, NCK2, RPS6KB1, YWHAQ, ARL6IP5, ACVR1, NOL3, BCL3, P4HB, EDA2R, APAF1, FADD, TIMP3, HMOX1, P2RX7, HGF, STK25, JAK2, DAPK2, PPARD, ERBB3, SRC, ATP2A1, PTPN1, PARP1, MAPK8, AVP, MLH1, BCL10, TICAM2, ACAA2, MIF, CASP2, DDIAS, BMF, IL1B, HERPUD1, SH3RF1, TGFB2, NONO, HIPK1, IL7, CTSC, BAD, TM2D1, PAWR, PPP1R13B, THBS1, ZNF622, PSME3, TFDP1, SRPX, PRKRA, DAPL1, GZMB, ZMYND11, PPP2R1B, PEA15, KRT8, MUC1, TP53, HIF1A, PIK3R1, CREB3L1, DAPK3, IL6R, PDK1, BAX, ATM, PPP3R1, RPL11, PF4, GGCT, ITGAM, SORT1, TFPT, ING2, INS, DIABLO, IL19, SKIL, TMEM109, SNAI1, HRK, PML, MMP9, PRKCA, CX3CR1, SIRT1, ZNF385A, DNM1L, JUN, RFFL, MSH2, CREB3, MAPK8IP2, SFRP2, FAM162A, BRCA1, YWHAB, SENP1, SOD2, CYP1B1, BID, UMOD, SEPTIN4, WDR35, CSF2, HRAS, SGPP1, CTH, PRODH, CLU, EYA1, PTPN2, BCL2L10, BMPR1B, TMEM161A, BCL2L1, AGT, SIVA1, BOK, CUL5, NR4A2, UNC5B, BBC3, TNFRSF10C, RPS7, PRKCD, HINT1, PYCARD, MAPK9, PDIA3, ITM2C, PPP1CA, STK4, TNF, POLB, ANXA6, DAXX, NCK1, CHEK2, PTEN, GHITM, FHIT, ERO1A, BCL2L11, BAK1, PPIF, STX4, TIMM50, PLSCR3, TRADD, SFRP1, CYLD, DELE1, FYN, TNFSF12, IL2, MOAP1, HSPB1, BECN1, JMY, NLE1, SFN, LRRK2, RELA, DDIT3, BNIP3, DBH, HTRA2, LCK, LGALS3, NMT1, NGF, SERINC3, HYAL2, PPP3CC, COL2A1, STK11, FGA, SLC25A5, YWHAG, ARRB2, EYA3, PCGF2, SIAH2, DEDD2, RAF1, GATA1, BCLAF1, CUL4A, ELL3, TMBIM1, CD44
Column: Table1.xls-Table_S2-Table_S2_18_programmed_cell_death-related_genes_and_mitochondria-related_genes

Genes (46): IRF2, PLCG1, PRKACA, HMGB1, CASP6, NLRP7, GZMB, CHMP2A, NLRP3, CASP8, CHMP3, CASP4, TP63, CYCS, IL6, TP53, NLRP6, GSDMB, GPX4, GSDMD, PYCARD, BAX, NLRP1, BAK1, NLRC4, CASP9, CHMP2B, GSDMC, IL1A, CHMP7, CHMP4C, SCAF11, CHMP4B, CASP3, GSDME, CASP1, CASP5, IL1B, IRF1, NLRP2, ELANE, AIM2, TIRAP, NOD1, TNF, PJVK
Column: Table1.xls-Table_S2-Unnamed_1

Genes (80): SLC39A14, CP, HSBP1, SQLE, ACO1, ACSL5, PEBP1, ACSL4, RPL8, SLC40A1, AKR1C2, CD44, VDAC3, ALOX15, SLC11A2, TFRC, AKR1C3, MAP1LC3B, AKR1C1, SLC3A2, ATG5, NFE2L2, PCBP2, NOX1, SLC39A8, IREB2, GCLM, ABCC1, FADS2, FTH1, PROM2, PGD, OTUB1, CBS, FDFT1, SLC1A5, NCOA4, GSS, CISD1, GLS2, CYBB, TF, LPCAT3, PTGS2, EMC2, HSPB1, GOT1, SAT1, ACSL6, ZEB1, ACSL1, ATP5MC3, G6PD, ACSL3, ALOX12, ACACA, STEAP3, CS, SLC7A11, MAP1LC3C, MT1G, PCBP1, NFS1, ATG7, GPX4, TP53, HMOX1, VDAC2, ALOX5, FTL, SAT2, KEAP1, GCLC, BACH1, HMGCR, CHAC1, DPP4, PHKG2, FANCD2, PRNP
Column: Table1.xls-Table_S2-Unnamed_2

Genes (344): LRRK2, CSNK2A2, SPTLC2, BAG3, TRIB3, GPSM1, USP13, TREM2, ADRA1A, UFL1, LEPR, SYNPO2, VPS13C, MAPK15, CASP3, CDK5R1, HTT, RETREG1, DDRGK1, ATG14, DRAM1, RNF152, TOMM7, LARP1, ZKSCAN3, CPTP, EXOC7, ATP6V1H, CLU, MAP1LC3B, ATP6V0D1, DAPK1, TAB3, EEF1A1, TPCN1, CLEC16A, LACRT, USP36, USP30, PIK3R2, DNM1L, PRKAA1, ROCK1, GNAI3, RIPK2, SH3GLB1, SIRT2, KDR, GOLGA2, IFI16, MET, CAMKK2, QSOX1, FBXL2, TMEM150B, ITPR1, RAB3GAP1, LAMTOR4, FLCN, DEPP1, SVIP, CDK5, DAPL1, RALB, TAB2, SCFD1, SREBF1, PRKAB1, RAB39B, LAMP1, ATP6V0C, SNX6, ATP6V0B, LAMTOR1, LGALS8, PRKACA, TIGAR, ZMPSTE24, TRIM65, PIP4K2C, PIK3C2A, PINK1, RPTOR, CTTN, MAPK8, MFN2, ATG2A, RNF5, ERCC4, TBK1, UCHL1, PRKAA2, CISD2, BCL2L11, RHEB, BOK, WDR24, PSAP, ATP6V1D, TLK2, GAPDH, FOXK1, SESN3, HSP90AA1, PYCARD, ATP13A2, USP33, MAP3K7, RRAGC, NOD1, ZC3H12A, HSPB1, SNX5, EIF2AK4, PJVK, IFNG, HSPB8, HSPA8, RB1CC1, ATP6V1A, CASP1, PRKAB2, MTDH, FBXO7, ATM, FZD5, FEZ2, ATP6V1C1, ATP6V0E1, RAB7A, SIRT1, LEP, DEPDC5, RUBCN, NRBP2, WAC, TFEB, PRKAG3, TRIM14, ATG7, HTRA2, FTH1, PIK3CB, KLHL3, PAFAH1B2, BAD, DDIT3, FYCO1, KEAP1, MTMR8, EIF4G2, UBQLN1, MTMR3, ATP6V1E2, VPS35, HAX1, MLST8, TMEM39B, TMEM150A, VPS26B, ADRB2, SESN1, OSBPL7, ATP6V1B1, SESN2, ATP6V1G2, TRIM5, HMGB1, NPC1, ATG5, ATP6V1B2, MTMR4, ATP6V1G1, PLEKHF1, PRKAG1, CDC37, IKBKG, TBC1D14, SNX32, MTOR, PIP4K2B, TRIM68, ATG13, TRIML1, DAP, TP53INP1, ORMDL3, EPM2A, TRIM6, MT3, VPS13D, PRKAG2, GPR137, ATP6V0E2, TPCN2, NCOA4, HERC1, TRIM8, MFSD8, CAPNS1, FTL, TMEM59, RMC1, IL4, HIF1A, DCN, WDR6, DAPK2, TRIM13, AMBRA1, FOXO3, NPRL2, OPTN, ATP6V0D2, TICAM1, RRAGA, PLK2, SNCA, FBXW7, UBA5, BNIP3L, BNIP3, GATA4, MTM1, ATF6, PRKN, KIF25, PRKD1, ABL1, ATG101, LAMTOR5, POLDIP2, TMEM150C, HMOX1, GSK3B, RRAGD, KDM4A, GSK3A, TRIM22, MAP1LC3C, LAMP2, FOXO1, SH3BP4, PIK3CA, VDAC1, SMG1, IL10RA, WIPI2, RAB8A, HGF, PHB2, ATP6V0A2, UFC1, STUB1, C9orf72, IL10, BMF, MEFV, SLC38A9, PIK3C3, AKT1, ATG2B, SREBF2, IRGM, CALCOCO2, RNF41, UBQLN2, CLN3, LZTS1, BCL2, HUWE1, UFM1, FOXK2, TP53INP2, SPTLC1, BECN1, HDAC6, NEDD4, HTR2B, TSPO, PIM2, STBD1, ELAPOR1, UBQLN4, FEZ1, DRAM2, EXOC1, ATP6V1C2, LAMTOR3, MCL1, STK11, ULK1, ATP6V1E1, TRIM34, EXOC4, CTSA, SNRNP70, GBA1, NLRP6, SCOC, RETREG3, GPR137B, MAPT, UVRAG, STING1, TSC1, PLK3, EXOC8, TRIM38, MAPK3, TRIML2, MID2, GFAP, DAPK3, WDFY3, USP10, ABL2, CAPN1, EP300, TMEM39A, ERN1, KLHL22, KAT5, LRSAM1, ATP6V0A1, TRIM21, TP53, STAT3, AUP1, SUPT5H, SQSTM1, EIF4G1, RASIP1, TEX264, PARK7, WDR41, PTPN22, TBC1D25, CHMP4B, KAT8, MTMR9, EEF1A2, PHF23, SMCR8
Column: Table1.xls-Table_S2-Unnamed_3

Genes (78): STAT3, FAF1, RIPK1, FTH1, CAPN1, TNFRSF10B, PGAM5, IFNGR2, CFLAR, BCL2, CHMP2B, STAT6, CHMP2A, PYCARD, CYLD, VDAC3, TRAF5, JAK2, STAT1, ZBP1, XIAP, DNM1L, CHMP5, PPID, JAK3, JAK1, HMGB1, IL33, RNF31, RBCK1, TLR4, BID, EIF2AK2, BAX, CAPN2, BIRC2, IL1B, RIPK3, TYK2, TNFSF10, FTL, PPIA, AIFM1, TRADD, CHMP4C, TNFAIP3, IFNAR1, SMPD1, CASP8, IRF9, TLR3, IFNGR1, MLKL, SQSTM1, STAT5A, VDAC2, TNFRSF1A, TNFRSF10A, CHMP7, CASP1, IFNAR2, IFNG, PARP1, VDAC1, TRPM7, GLUD1, SPATA2, NLRP3, IL1A, GLUD2, FADD, USP21, STAT2, CHMP4B, BIRC3, TNF, STAT5B, ALOX15
Column: Table1.xls-Table_S2-Unnamed_4

Genes (16): PDHA1, DLD, GCSH, CDKN2A, DLAT, NLRP3, PDHB, DBT, NFE2L2, LIPT1, ATP7B, DLST, MTF1, GLS, FDX1, ATP7A
Column: Table1.xls-Table_S2-Unnamed_5

Genes (12): RUBCN, ATG5, ATG7, RNF146, UVRAG, CTNNA1, MYH14, CDC42, CDH1, CYBB, BECN1, RHOA
Column: Table1.xls-Table_S2-Unnamed_7

Genes (6): MPO, MMP1, ELANE, PADI4, MIA, CAMP
Column: Table1.xls-Table_S2-Unnamed_8

Genes (205): HGSNAT, RAB7A, BORCS6, HPS6, HEXA, SNX4, CD84, CLTC, HEXB, RAB34, LYN, HMOX1, CD164, RAB3A, GBA1, NPC2, BLOC1S2, GNPTAB, CD300A, SPHK2, MAP6, KIT, AP4B1, CTSE, HDAC6, CTSB, FGR, NDEL1, AP3B1, AP4E1, AP3D1, ATP6V0A1, FES, CLTCL1, CBL, FUCA1, NR4A3, AP4M1, AP3S1, TMEM106B, MAN2B1, VAMP8, NPC1, CLTA, GAA, CTSC, PSAPL1, SNAP23, ACP2, AP1M2, ATP6AP1, GNS, CTSK, LAT, CTSD, CTSW, CTSF, TSLIG3A, BLK, AP4S1, IGF2R, SYTL4, MANBA, PLA2G3, PTGDS, GM2A, PIK3C3, AP3B2, PSAP, ATP6V0C, ASAH1, FER, MRGPRX2, LAMP2, IDUA, LGALS9, HSPA8, SORT1, GALNS, LAMP1, CTSA, PLEKHM2, AGA, GATA2, CLN3, CLU, SNAPIN, AP1G1, SCARB2, ARSB, MT3, ARF1, SNX16, LAPTM5, CTNS, STXBP2, SMPD1, DNASE2B, BLOC1S1, ENTPD4, CLTB, CD68, GGA2, CHGA, IDS, CD63, TFEB, AP3M1, ACP5, GLA, SGSH, ATP6V1H, AP3M2, GAB2, CTSL, FLCN, AP1S1, PIP4P1, NAPSA, PPT1, NEDD4, KXD1, PIP4K2B, TCIRG1, SQSTM1, ATP6V0D1, ATP6V0D2, NEU1, UNC13D, FTH1, RAC2, PLEKHM1, LRRK2, MYH9, GCC2, ABCB9, ADGRE2, ARL8B, LAMTOR1, IL13, SUMF1, SLC11A1, HGS, ATP6V0B, NAGLU, ABCA2, CLN5, M6PR, ATP10B, PIK3CD, PTGDR, VPS33B, NAGPA, GGA3, IL13RA2, GLB1, SORL1, MCOLN1, PDPK1, CTSS, CPLX2, CTSH, FERRY3, S100A13, GGA1, TPP1, NCOA4, LAPTM4B, LGMN, AP1B1, IL4R, GNPTG, AP3S2, LIPA, AP1S2, GUSB, CTSZ, LAPTM4A, LAT2, KIF1B, DEF8, VPS4A, FTL, SYK, PPT2, SLC17A5, GALC, AP1S3, SPAG9, BORCS5, ARSG, ATP6V0A2, STXBP1, NAGA, CTSO, ARSA, VPS33A, ATP13A2, AP1M1, SLC11A2, PIK3CG, DNASE2, MFSD8, ZFYVE16, IL4
Column: Table1.xls-Table_S2-Unnamed_9

Genes (6): IKBKG, CA9, CHUK, RELA, IKBKB, NFKB1
Column: Table1.xls-Table_S2-Unnamed_10

Genes (19): CXCL8, PRTN3, PRKCA, NOX1, NOX4, MPO, ELANE, MYD88, TLR2, MMP9, GSDMD, NOX3, CXCL1, PLA2G7, CDK6, TGFB1, PRKCZ, AGER, HMGB1
Column: Table1.xls-Table_S2-Unnamed_12

Genes (33): BAX, IFNB1, IL17RA, PDIA3, ATG5, FOXP3, CD8A, IL1R1, IFNGR1, IL10, PRF1, HSP90AA1, CD8B, IFNG, CD4, TLR4, IFNA1, EIF2AK3, NLRP3, ENTPD1, CALR, PIK3CA, NT5E, CASP8, TNF, IL6, CASP1, IL1B, P2RX7, HMGB1, MYD88, IL17A, CXCR3
Column: Table1.xls-Table_S2-Unnamed_13

Genes (302): HIF1A, ITGB1, MYH9, CTNND1, PDGFB, PAK4, EEF1A1, ITGA5, CD151, CCR7, RAF1, PPP2R5A, PIN1, ITGA2, RPS6KB1, AR, TLR3, BSG, HTRA1, RBL2, BRMS1, LMO3, SHC1, CDH3, FAS, AKT1, NTRK2, PTGS2, IL1RAP, BMF, PTK2, E2F1, CCN6, IFI27, BIRC5, CEACAM6, MTDH, LGALS1, IQGAP1, SNAI2, FN1, YWHAZ, PDGFRB, EPHB6, NOTCH3, ABHD2, KDR, PIK3CB, SERPINA1, TNFRSF10B, SRC, PRKCA, GLUD1, MUC1, PBK, TLN1, LAMC2, PHLDA2, FGF2, CASP8, MYO5A, CHEK2, CD44, ELANE, NOTCH1, SESN2, MTOR, ROCK1, TCF7L2, RELA, PAK1, LTF, HK2, NAT1, CCN1, SFN, EDA2R, CEACAM1, MMP11, IGF1, ABHD4, HMGA1, RHOG, KLF12, PRDX4, BCL2L1, SESN1, RANBP9, DAPK1, PTK2B, STAT3, PPARG, DOCK1, CASP10, BID, MDM2, GRHL2, NTRK1, CDCP1, CD63, HMOX1, HAVCR2, TIMP1, CEMIP, XIAP, MMP13, PRKCI, MCL1, ANGPTL4, KDM3A, PYCARD, LRP1, PTK6, CPEB2, DAPK2, ITGA8, NFE2L2, EEF2K, EPHA2, PRKCQ, ANXA5, ZEB1, PLAT, CASP6, CASP3, YAP1, RAC1, BCL2L15, MYC, BNIP3, LPAR1, S100A4, SATB1, EGFR, SIRPA, ELK1, BST2, PPP2R1A, MMP2, KRAS, PPP2R2D, PARP1, VPS37A, ANKRD13C, GDF2, CCAR2, CTNNB1, CDKN2A, THBS1, CEBPB, PLAU, PRKACA, CDH1, PIK3CA, LAMA3, PDCD4, STK11, BIRC3, IL17A, PDK4, RHOB, TSG101, CASP9, TWIST1, CSPG4, BCAR1, MYBBP1A, SIRT3, PPP2CA, ITGA3, APOBEC3G, BRCA2, CCN2, CTTN, ABL1, PTRH2, MAPK3, VTN, BAG1, CEACAM5, GLI2, IGF1R, BMP6, SEMA7A, HMCN1, NRAS, ERBB2, CDKN3, ARHGEF7, TP53, MEGF11, AKT3, MMP9, CD36, ITGA4, BCL2, BCL2L11, CEACAM3, RHOA, SP1, CPT1A, SIK1, BAX, PTPN11, FADD, PLAUR, ITGB4, TNFRSF1A, CALR, BAK1, HSP90B1, ETV4, BAD, RIPK1, ILK, PAK3, PIK3R3, TGFB1, HGF, CDH2, SPIB, TLE5, PLK1, HRC, HRAS, MET, FASN, EGF, VEGFA, MAP2K1, LATS1, PTEN, EZH2, ZNF32, SOD2, NOX4, INHBB, AFP, SDCBP, LAMB3, ATF4, ANGPTL2, CXCR4, CLU, PPP2R2A, ITGAV, SIRT1, CFLAR, OLFM3, CCND1, TLE1, CDKN1A, MAPK8, PTPN1, BRAF, DAP3, SIK2, CXCL8, CAV1, CDKN1B, COL4A2, PIK3CG, SPINK1, PPP1R13B, EDIL3, PRP4K, BDNF, EIF2AK3, PIK3R2, PTHLH, SKP2, MTA1, PAK2, MGAT5, PIK3R1, ITGA6, ZEB2, IL6, SLC2A1, CYCS, RAD9A, MAPK11, TNFSF10, SESN3, RB1, ZBTB7A, CXCL12, LGALS3, ITGB3, AKT2, SMAD4, KL, UBE2C, CDK11B, BNIP3L, PLG, FASLG, MAPK1, GLO1, CLDN1, CBL, TPM1
Column: Table1.xls-Table_S2-Unnamed_14

Genes (62): DDIT3, NFKB1, MKNK2, RYR2, TP53, UQCRC1, MAPK14, CAMK2B, ATP23, ATF6, PDCD6IP, NT5C, DSTYK, PRKAG3, PI4KB, HACD2, CASP9, INSRR, MCU, GPR15, CSF1, LPAR1, CTDSP2, TNK2, G6PC2, CCR4, CDKN3, HSPB8, LCK, TAAR9, SSTR5, MYLK, SSTR3, MARK4, CDK4, CASP3, CASP4, MAPK8, PEBP1, TAAR5, ADGRG1, MAPK1, PLPP2, ITPR3, PRKACG, USP10, PPP3CA, MAP2K2, AKT1, ERN1, CASP7, UBE2U, XBP1, TNFRSF19, HSPA5, IGF1R, PHB1, CFD, EIF2S1, RGR, RNF181, PDCD5
Column: Table1.xls-Table_S2-Unnamed_15

Genes (6): MTOR, MET, GIT1, RAC1, ARF6, PFKFB3
Column: Table1.xls-Table_S2-Unnamed_16

Genes (20): KIF2C, PIKFYVE, AURKA, TNFSF10, MTOR, MRTFA, PTK2, ROCK1, CTNNA1, MTUS2, FOXO1, GZMB, AR, RHOA, PCK2, TP53, CXCL8, MCOLN1, DIAPH1, CTTN
Column: Table1.xls-Table_S2-Unnamed_17

Genes (1010): CYP11B1, DMGDH, ATP5PF, ACADS, GADD45GIP1, MTHFS, COX7B, ETFDH, SNAP29, NDUFA7, CPS1, FAHD1, PRDX4, SDHAF4, CPT2, NEU4, PNPT1, BCL2L11, MARCHF5, HINT3, UQCRC2, CCDC127, MRPL3, UQCRH, RECQL4, ACACB, DHRS2, MRPL34, COX11, SFXN1, NDUFAF4, TOP3A, NUDT8, PISD, FECH, COX6A2, SERAC1, PPTC7, NME3, FASTKD1, DAP3, MRPS26, TXNRD1, DNAJC15, NDUFA1, CS, BOK, SARDH, CLYBL, ALDH9A1, NDUFC1, ARMC10, CARS2, DTYMK, MRPL21, RPUSD4, TCAIM, PCCA, CEP89, TOMM40L, PAM16, RBFA, MRPL52, BCL2L13, UQCR10, TOMM22, TRIAP1, MOCS1, MAOB, TMEM126A, TMLHE, DNAJC11, TXNRD2, MTHFD2L, RPUSD3, DNAJC4, AUH, DCAKD, NDUFA2, CYP11A1, GLUD2, ATP5MC1, DCXR, ECI2, ASPNAT, MSRB3, ADCK1, HDHD5, RCC1L, SLC25A28, DMAC2, MIEF2, HINT2, TMEM65, AARS2, PRKN, TOMM70, NDUFAF6, YRDC, GRPEL2, OAT, MRPL9, MPC1, NDUFS1, DGLUCY, COQ2, BOLA1, ALDH5A1, MRPL44, NT5M, COX18, ACADVL, MRPL35, NDUFAF2, SLC25A23, QRSL1, DBT, UQCC1, SFXN5, CKMT2, NIT2, COX7A1, UNG, NGRN, ACOT13, BAX, RARS2, CCDC90B, NDUFA9, ACP6, GUK1, C15orf61, AURKAIP1, LDHAL6B, NDUFS5, SLC25A15, MTHFD1L, MRPL55, TIMM13, MRPS30, DHODH, MAIP1, DLST, RHOT1, ACOT11, SETD9, ETFBKMT, MRPL15, KYAT3, SLC25A51, TMEM205, MRPL41, SLC25A36, ACAA1, ATPAF1, NRDC, PARK7, NDUFAF8, SLC25A38, PTGR3, SLC25A5, SLC25A30, NUDT13, MTX1, NDUFB11, MRRF, MMUT, MRPS18A, USP30, ECHDC3, LIPT1, NLN, ABHD11, CHDH, CHCHD5, MRPL27, GUF1, AK2, KGD4, GLS, SLC25A11, TFAM, ACSM5, SUPV3L1, ACADM, FIS1, ALDH7A1, UQCC4, KARS1, NSUN3, NIPSNAP2, TRIT1, SFXN3, HIBADH, SUCLG1, LACTB2, NUDT6, UCP3, SLC25A14, CDK5RAP1, MRPL57, AMACR, MTCH2, NTHL1, GATC, SPATA19, MPV17L2, STAR, TIMM10, GRHPR, PUS1, SDHAF3, SQOR, ACAD10, MTG1, NIPSNAP3B, TOMM5, NAXD, COA5, PDE2A, MTG2, TRAP1, NMNAT3, HEMK1, HMGCL, GARS1, LYRM1, COX5A, PCK2, PMAIP1, OXSM, KMO, MMAB, NDUFB9, SCO2, SLC25A25, DBI, MIGA1, TIMM22, ATP23, APOO, TEFM, SLC25A26, MRPL42, TRNT1, MPV17, MRPL54, METTL17, DHX30, CBR4, CISD1, MRPL2, ALKBH7, MRPL17, OPA3, VWA8, CA5B, NDUFB4, NUDT9, COQ8B, GDAP1, BCAT2, IDE, HSDL1, GSTZ1, CHPT1, CBR3, GCSH, DHRS1, DLD, MRPS10, ADHFE1, MRPS7, ARMCX6, MRPS21, TDRKH, COX7A2, PRSS35, MTX3, LAP3, NIF3L1, PDP2, NT5DC3, NARS2, ATP5F1E, LIG3, SLC25A24, TIMM9, EHHADH, PDHX, ME2, SPRYD4, NDUFB1, ENDOG, NDUFA8, SLC25A21, ETFA, NUDT5, ME3, HOGA1, STOML2, TMEM143, SMIM20, COASY, ALDH1L2, MRPS33, ABCB7, MRPL47, UCP2, GHITM, PNKD, ATP5MK, ATP5MG, SFXN2, ATP5MJ, MACROD1, TIMM50, MRPS18B, DMPK, OMA1, MRPS5, OGDHL, GTPBP10, TUFM, ACACA, CHCHD3, PRDX6, SPHKAP, PTCD1, NDUFS7, BNIP3, ABCD2, GATB, FHIT, ATAD3B, UQCRQ, EARS2, APEX1, PDHA1, FBXL4, MTRFR, ATP5MC2, RFK, GRPEL1, DNM1L, MAOA, SIRT4, OCIAD1, AIFM3, MTO1, HSDL2, MFF, HSD17B8, POLB, LACTB, GTPBP3, MRPL50, PRDX3, OXCT1, MRPS14, CLPB, MTERF4, OSGEPL1, BCL2L1, HIGD2A, SPTLC2, ACLY, ACSS3, SLC25A16, MGME1, MRPS31, ETFB, AMT, ATP5PB, ALAS1, MRPL33, ALDH4A1, NDUFAF7, NDUFV1, LDHD, HSD17B4, MICOS13, CRYZ, COQ5, FASN, ETFRF1, SOD2, MRS2, CROT, POLRMT, MRPS22, GPX1, CYB5B, SLC25A31, ECHS1, FH, ACOT9, THEM4, AKR7A2, MRPL46, SPIRE1, MRPL37, HINT1, MRPS18C, CPT1A, CA5A, NBR1, ABAT, TARS2, SLC25A42, MTRF1, MIPEP, SIRT3, LETMD1, GPX4, MRM2, SAMM50, TOMM20, PRODH2, COX6B2, IDH2, GPAM, SPG7, UQCR11, MICU2, CISD3, DIABLO, ACOT2, CHCHD7, ECSIT, HIGD1A, SND1, SMDT1, LONP1, HSPD1, METTL4, ISCU, BPHL, SLC25A41, VDAC1, COA4, RPIA, MCAT, MRPL38, CHCHD4, PCBD2, CASP8, TAMM41, FXN, IVD, ALDH2, COX10, PDF, PC, NDUFS6, SCO1, MTRF1L, SSBP1, BCKDHA, RHOT2, AIFM1, ACAT1, OXA1L, COA3, GLRX5, CMC2, NDUFB8, SCP2, ATPAF2, NOA1, SFXN4, PRORP, GPT2, SLIRP, SMIM8, MRPL23, COQ10A, FASTKD5, APOOL, RDH13, ATP5MF, NDUFB2, GSR, IBA57, FPGS, MRPL19, ETHE1, ACADL, SUGCT, POLDIP2, NDUFA11, TACO1, ADCK5, ACAD8, ACOT7, ATP5IF1, SDHAF2, DUT, LYRM4, DMAC1, NDUFA6, MSRA, PAICS, MIEF1, MPC2, BAD, ACSM3, TIMM29, NDUFAF3, SLC25A34, NDUFS8, CASP3, ECHDC1, ARMCX2, PTPMT1, TIMM21, GFM2, SEPTIN4, AADAT, SLC25A44, FKBP8, HMGCS2, TRMT1, IDH3G, UQCRB, ATP5F1D, ACAD11, PYCR1, ARG2, MTERF1, NDUFAF5, GCAT, SERHL2, AGPAT5, MGST3, ATAD1, IARS2, MRPS27, MALSU1, RSAD1, SOD1, SDHA, UQCRFS1, ANGEL2, ABCA9, MTCH1, PDP1, CLPX, SLC25A4, MRPL22, PMPCA, PLGRKT, BAK1, HAGH, QDPR, TFB2M, MRPL13, SLC25A48, PLPBP, HSPA9, SLC25A20, STX17, MRM3, SLC25A53, DNAJC19, UQCRC1, TSPO, NDUFA13, COX6B1, SLC25A46, MTFR2, COQ9, CRAT, MFN1, NDUFS4, SLC25A43, LYPLAL1, GFM1, COQ8A, MICOS10, TMEM14C, PEX11B, NIPSNAP1, MIMS2, HTRA2, ACAA2, ATP5MC3, GATD3, MRPL51, ATP5PD, MRPL30, COX8C, CYP27B1, MMADHC, PARS2, SLC25A29, RDH14, NDUFA10, HAO2, SLC25A27, COX7B2, DNAJC30, PRDX2, NFS1, COXFA4L3, HTATIP2, AHCYL1, PDE12, NME6, NDUFC2, BID, NNT, BDH1, ATP5F1A, IFI27, PRELID2, BCL2L2, GLYAT, DHTKD1, LDHB, FUNDC1, COX4I1, YME1L1, FKBP10, PGS1, PTCD2, SLC25A32, GATM, GFER, MRPL43, HEBP1, POLG, MRPS24, RTN4IP1, ALDH1B1, FDX1, ACSL6, NDUFB10, SLC25A12, LYRM2, TSFM, MCCC2, COX6C, MGST1, MICU3, ACSL1, COX6A1, DNA2, COQ10B, SDHC, MRPS28, ALDH18A1, TIMM44, GOT2, TFB1M, PDHB, GOLPH3, ABHD10, RIDA, SLC25A39, PRDX5, MTERF2, NDUFB5, NSUN2, ACSS1, COX15, HPDL, RMDN3, MTRES1, MRPL53, MTFR1L, DNAJC28, MTFR1, TIMMDC1, PDHA2, TWNK, ISCA2, FAM185A, EXOG, MTX2, MPST, SLC25A40, OXR1, ATP5F1C, GSTK1, MUTYH, MRPL39, DHRS4, BCS1L, HIBCH, ARMCX3, COMTD1, ALDH3A2, BLOC1S1, NDUFV3, CLPP, VPS13D, SUOX, ATP5ME, NDUFS3, COQ4, NIPSNAP3A, FASTK, MRPL18, NDUFB6, AFG1L, BCKDK, GLUD1, XPNPEP3, SDHB, PDK4, ATP5F1B, IMMT, COX7C, MRPL49, FAM162A, COQ6, NDUFA12, DGUOK, COXFA4, NAXE, BIK, ACSF3, ATAD3A, AASS, TTC19, NT5DC2, AKAP1, TXN2, IMMP1L, PABPC5, PHB2, TIMM17B, PDK2, VDAC2, MARS2, DHRS7B, CKMT1B, SYNJ2BP, NDUFB3, MRPL1, NUDT2, C5orf63, MRPL45, STARD7, TK2, CMC1, ARL2, TMEM177, SLC25A10, MMAA, PHYH, CYB5R3, SLC8B1, MTIF3, BCKDHB, TMEM126B, IDH3B, NDUFA5, PPM1K, SURF1, CYP27A1, TRMT5, MCU, COA6, CHCHD2, MRPL10, PDSS2, MRPL24, SDSL, ACAD9, D2HGDH, SPR, MTIF2, METTL8, ELAC2, PREPL, CHCHD10, FDPS, HADHB, DMAC2L, MIGA2, NDUFS2, DNAJA3, TMEM186, PDK1, DLAT, SLC25A37, NDUFB7, NIT1, MCL1, HARS2, AKR1B10, EPHX2, SLC25A13, SUCLA2, PGAM5, MRPS34, ALDH6A1, HADH, QTRT1, PNPLA8, MRPL48, PTRH2, PLD6, ERAL1, BNIP3L, CASP9, THNSL1, COX7A2L, PRELID1, SLC25A22, MRPL11, MICU1, PITRM1, EFHD1, DARS2, OPA1, AGMAT, MCEE, PNPO, OCIAD2, AK3, GPD2, MRPL12, RMDN1, ISOC2, GLOD4, ACADSB, ISCA1, COX19, PINK1, TSTD1, C1QBP, SLC25A18, GLRX2, DDX28, RAB5IF, ADCK2, TOMM34, MRPS16, BCO2, ARMCX1, LETM2, MRPL4, SIRT5, RAB24, ECH1, AK4, PCCB, POLQ, ALDH1L1, SUCLG2, COA7, OGG1, ALKBH1, TMEM11, EXD2, TIMCC, ALAS2, PRKACA, TOMM7, TOP1MT, CHCHD1, PPA2, OSBPL1A, NLRX1, L2HGDH, IMMP2L, TMEM70, PDPR, CRLS1, MRPS35, AGK, AGXT2, MRPS2, ECI1, IDH3A, TRMT10C, CRY1, MRPL16, FASTKD4, TST, NFU1, COA8, MRPL14, UCP1, REXO2, VDAC3, COX20, STOM, NDUFAB1, AFG3L2, MRPL58, MRPS9, SLC30A9, TOMM40, GCDH, CYCS, PRODH, MRPS6, MYG1, PMPCB, HCCS, ACO2, PPIF, FMC1, GRSF1, BBC3, FUNDC2, PDK3, AKAP10, BCL2L10, MRPS25, CYP11B2, FASTKD2, PYCR2, FAHD2A, LRPPRC, C8orf82, YARS2, FTH1, FOXRED1, NAGS, SLC25A33, ATP5PO, VARS2, YBEY, HDHD3, METTL15, TIMM17A, METAP1D, FARS2, SHMT2, PTGES2, MIMS1, TIMM10B, IDI1, STYXL1, SLC25A35, MSRB2, OGDH, TIMM8B, TRMU, DECR1, AGXT, MRPS23, MRPL20, ECHDC2, COX5B, PTCD3, MTHFD2, WARS2, TRUB2, PHB1, MCRIP2, LYPLA1, MGARP, UQCC2, FLAD1, HSPE1, ABCD3, SLC25A3, CYC1, SPHK2, PANK2, DELE1, THEM5, NDUFAF1, BCL2, GLYCTK, MRPS15, MRPL40, PPOX, SLC25A1, FABP1, MLYCD, SLC25A47, SPATA20, NSUN4, MFN2, GLS2, COQ7, C6orf136, ACSM1, SLC25A45, CPOX, CPT1B, PLSCR3, MRPL36, MDH2, MCCC1, PUSL1, MYO19, LARS2, RMND1, TOMM6, MRPS11, PDSS1, MISO1, COMT, NME4, MRPL28, SDHD, AGPAT4, LETM1, MTFMT, CAT, COX8A, HADHA
Column: Table1.xls-Table_S2-Unnamed_18

Genes (23): NT5E, SYNPO2, PIK3R1, ADRA1A, SRPX, SNAI2, CKMT2, CYP27A1, TPM1, GGCT, PTGIS, CAV1, FGF10, PAK3, MSRB3, MAOB, MYLK, ITGA2, HSPB8, PDK4, ARMCX1, EYA4, LMO3
Column: Table1.xls-Table_S3-Table_S3_Mitochondrial_and_programmed_cell_death_crosstalk-related_genes_significantly_associated_with_prognosis_of_recurrence-free_survival

Paper: PMC11408181
